Paper: PMC7511413
Gene lists read by software from the paper's tables and supplementary files (Rummagene). Names were converted to human gene symbols, whatever the organism studied; row order is not kept.

Column: 41467_2020_18624_MOESM11_ESM.xlsx-Primers_used_for_P_falciparum-Primer_ID
Caption: K13C62**7**  Supplementary Data 7
Genes (7): EXOSC9 EXOSC6 EXOSC8 EXOSC1 MRPL28 EXOSC10 EXOSC2
